Paper: PMC11450096
Source: Rummagene, which extracts columns of genes from supplementary tables. Genes are given as human symbols even where the study used another organism, and not in the table's order.

Column: 41398_2024_3119_MOESM1_ESM.docx-1-Target
Genes (24): OSM, CD5, SLAMF1, HGF, TNFSF10, TNFSF14, CSF1, CD6, IL18, IL7, CCL28, CCL19, CDCP1, STAMBP, CXCL9, TNFRSF9, KITLG, ADA, S100A12, IL15RA, IL10RB, AXIN1, CASP8, IL6

Column: 41398_2024_3119_MOESM1_ESM.docx-2-Target
Genes (42): TNFRSF11B, MMP10, GDNF, CST5, IL18R1, CXCL5, SULT1A1, CXCL10, CD8A, FGF21, CCL3, LTA, CCL23, ARTN, CD274, CXCL1, CX3CL1, MMP1, CXCL6, CCL25, TNFSF12, CCL20, SIRT2, CCL11, IL10RA, FGF19, IL17A, TNF, LIFR, TNFSF11, FGF5, FGF23, IL10, CD244, IL17C, IL12B, CXCL11, CCL4, VEGFA, DNER, CXCL8, IL20RA

Column: 41398_2024_3119_MOESM1_ESM.docx-3-Cytokine
Genes (15): TNFRSF9, IL10RB, CXCL9, IL18, TNFSF10, CCL19, CCL28, HGF, IL6, IL15RA, CSF1, TNFSF14, OSM, KITLG, IL7
